Paper: PMC6360490
Gene lists read by software from the paper's tables and supplementary files (Rummagene). Names were converted to human gene symbols, whatever the organism studied; row order is not kept.

Column: BCN-9-337.nxml--Protein_Name
Caption: In **Table 3**  The centrality analysis of the constructed network of designated proteinsALBHPPLGHPXAPOA1
Genes (5): HPX, ALB, APOA1, HP, PLG
